Paper: PMC6602790 (part 1 of 8)
Gene lists read by software from the paper's tables and supplementary files (Rummagene). Names were converted to human gene symbols, whatever the organism studied; row order is not kept.

Column: pone.0218858.s019.docx-0-HLA_genes_with_significantly_higher_expression_in_Cell_Type_1
Caption: genes significantly DE (FDR < 0.05) between the thymic APCs have been listed in **S5 Table**  DE (log2 fold change > 1 and FDR < 0.05) HLA genes between the thymic APCs.(DOCX)  Click here for additional data file
Genes (9): HLA-DQB1 HLA-DQA1 HLA-DPA1 HLA-B HLA-DRB1 HLA-C HLA-A HLA-DPB1 HLA-DRA

Column: pone.0218858.s018.xlsx-CD19vsmTEC-Table_S4_1_List_of_significantly_FDR_0_05_differentially_expressed_genes_log_FC_1_between_CD19_positive_logFC_and_mTECs_negative_logFC
Caption: 28 DS genes. A list of the significantly DE genes has been provided in **S4 Table**  List of significantly (FDR < 0.05) differentially expressed genes (log2 FC > 1) pairwise between the thymic APCs.(XLSX)  Click here for additional data file
Genes (2257): HAO2 ZNF846 RPRM UNC93B1 GAA WAS STK17B FAM219B PLXNA4 ARHGAP45 RAB36 SPON1 SEMA7A SOWAHC NOP2 KLHL6 TNFSF9 CORO2B ICAM3 CD209 PDE5A ZNF101 DENND2B DOCK10 STX12 MCM2 PNMA8A FAIM2 FAM163A CXorf65 DDX47 TTI2 RNASE6 SIRPA NRROS TIMD4 RPS6KA2 CLEC4A AIRE RASGRP3 ZNF385A DOK2 ABHD15 SLC32A1 MTDH PLEKHG1 IRF9 EGLN3 TYRO3 CRYAB PDZRN3 MARCHF10 AOPEP LIMK1 LURAP1L CD8B CD37 ZFHX4 LGALS2 MICB WDFY3 PRR11 LTB LPAR6 PPP1R18 SLC35F6 ICA1L RIN3 PTGS2 ANKRD29 AP5Z1 CX3CR1 LPAR3 PRELP H2AC25 MS4A14 FXYD3 MYBPC1 AIF1 WIPF1 PPME1 RGS14 TAF2 KCNE5 CCR2 TOP2A SYT17 PTPN7 SOX5 SRGAP1 IER3 FHL2 ABI3 TSR1 GPR137B CRISPLD1 HLA-DPB1 FUBP3 RGL4 ERC2 UQCR11 SPRR1A TBC1D24 CASP10 ABCA6 AQP9 RNF2 VWA2 APP MRTFB SMPD3 LPXN OSCAR ESAM TBC1D1 CARD11 ERN1 HLA-DRB1 MMP12 SLC46A2 GTSE1 UTP3 PTPRO EFNA5 CD248 RGS12 HTR3A FAM53A GPR37L1 TM6SF1 SYNGR2 C17orf100 ASCL1 NEBL RBP1 CDC42BPA NCKAP5 DRC11 PECAM1 FBXO2 ITPKB CALML5 SLIT3 CETN2 CD300A DEPDC7 UBIAD1 GYPE PTER TMEM106A PAPLN SLC30A9 USP46 PCBP4 ARHGAP25 SCARF1 RELT POU6F1 DGKD RAG2 NFATC1 BTNL9 ABCG1 ZFP90 NRGN SIGLEC7 TUBA1A SLC25A1 MIB1 ADA NYAP2 ZDHHC1 AGAP3 UBE2J1 TMIGD2 ROPN1L CCL21 DPEP2 CDT1 UBE2C CECR2 CD300C CYP26B1 LGR4 SLC25A19 HLA-DQB1 PRSS57 PSMB5 ESPNL GNGT2 KIF15 MAP3K8 RAB14 VMO1 LKAAEAR1 RRM2 FCGR3A HRK TCL1A FHDC1 TIGIT PALD1 CLTB TNNT2 MEI1 ERRFI1 LMNB1 SEC14L2 ATP11A CHRND FST APCDD1 INSM1 CXCL2 PLVAP CCDC8 SLFN12L CD2 ZNF334 BRCA2 RESF1 SQSTM1 MS4A1 CCDC74A RYR3 TNFRSF4 FAM222B CD1A INKA2 ZNF418 GPR171 RBPMS SIAH1 TUBA1B CAPG ADA2 CLCN5 SHISA4 TIPE3 YPEL4 MOXD1 AP1M1 UHRF1 PRCP MROH1 ODAD2 TIFAB RCHY1 ZMAT1 EMC2 GNAI1 CERK NCKAP1 GSTM5 CFAP298 OSM NDUFV3 CHST2 SDK1 S1PR3 TGM2 RGS18 MPZL2 FANCB PGAP6 SOX2 PPM1F IGLL1 PLXNB2 FGL2 ADAM8 XYLT1 NFIB PDLIM3 HS3ST3A1 GPR174 TICRR CTSE BDNF POU4F1 SPOCK1 IL10 TRIM55 BORA ACTR8 TSSK6 TUBB2B KIF4A DACT2 CAV1 DIAPH1 FCRL5 TTC22 BTAF1 RUMY2 GSTM1 MAN2B1 ZSWIM8 TNFSF11 CLEC5A CD4 ANKRD65 YWHAE HIPK1 NOD2 L3MBTL4 MATK MELK PALM SLC16A14 PEG3 DBNDD2 LILRA2 TLR10 FOSL2 CST7 RB1CC1 HSD17B4 SOWAHA RUNX1T1 RIMS4 GZMB TMEM273 ABCB4 CPXM2 NBPF1 S100A16 LAPTM5 SETD7 SHB PTAFR ATP1B1 KLF2 PLEK CCL25 GPR183 MOCOS PITRM1 HCAR2 B3GALT5 NEURL1 PJA2 CORO1A ANGPTL6 KIF1B STAB1 IL16 FAIM CSRP2 KIF3A CA5B HMGCS1 LILRA6 SPTB ANKEF1 RUFY4 ST3GAL1 IL27 SNX33 KRT86 ARL11 CXCL12 CITED4 HCAR3 KIAA1217 SHD P2RY14 AJUBA IGSF1 HSPB8 COQ9 AMOTL2 ADPRHL1 GTPBP2 MAN1A1 PABPC1L MSRB2 DCP2 HMMR FMNL2 RASD2 VSTM2L MS4A8 GALNT6 KMO RAB12 SH3RF2 SPI1 RIPK2 GOLM1 PALLD CD151 CD79A CFP ARPC1B ZBP1 PRKCE LRRC10B NLRC3 C2CD3 HS3ST3B1 FLVCR2 ROGDI CCND1 DDX60L PCK2 ID4 EXO1 GFPT2 EXPH5 EPCAM OTOF HLA-DQA1 CTLA4 MAST2 TANGO6 LAMP5 PVR PSORS1C2 MBOAT4 RTL8C DMTN HSPB3 SPTBN4 EMP3 GRAMD2A ANP32B TJP2 TBC1D30 RPS6KA6 RUSC2 GNB4 GPA33 KIZ SLA2 STARD8 IL3RA SP140L SLAMF1 ALOX12 DACH1 DPP7 PSAT1 BMP6 DHDDS TMEM178A FZD9 CTSW CD101 SLFN12 DAB2 C17orf107 FKBP11 ADCY7 PITHD1 HEMGN PAK4 NCOA7 C12orf75 CD14 PLA1A KRT14 APBB1IP CBX6 ZNF638 MFAP1 ZNF366 ANXA8 PTPN6 FOXD4L6 LIG1 BEX3 RAB8B RHOBTB3 PRSS16 PHLDA1 PKN3 MYBPC2 OLFM1 COL26A1 FAM13C PNOC SIX1 EVI2B ADAP2 BTBD10 SRGN SLC38A8 COL16A1 RTN4RL2 SCAMP1 ABITRAM EXTL3 LDOC1 CKM NIPSNAP3B IGSF6 TRABD P2RX2 LMCD1 XRCC2 PCOLCE TCEAL4 MAP1LC3A DYNC1H1 NFIX CYP1B1 SMG6 CHRNA1 MOV10 PHRF1 BUB1 PLCD1 ADGRV1 S100B CENPA HLA-DPA1 MMP9 DTX2 APOBR IL2RB MOB4 YBX3 PRF1 KLHL35 MTBP CXCR5 SELPLG S100A4 RASGRP2 FEZ1 MDK C3AR1 TRIM2 HCST BLK SLN SLC7A6 ANKRD44 LAX1 SLAMF7 TSPYL1 CD22 RGCC TMPPE IRF7 SBK1 ATXN7L3 MILR1 ERMAP CRABP2 KNTC1 ISG20 PRKN KRT19 MAPK10 JADE2 TMEM178B SLC15A4 CAPN6 GPR132 DUSP14 CLDN9 GINS1 ZNF519 LYL1 DNTT TNNI2 DOK1 EDARADD MYL5 PSMC6 FBXW11 TNRC6C RTL8A TAGLN3 MS4A4A ZFAT CDC42EP4 NUPR1 CADPS TOX CDH13 GIMAP8 CPVL TNFSF10 PLCXD2 NTNG2 SNAP47 BCAT1 LCP2 TYMS XCR1 PRAM1 CCL3L3 CIITA CHST15 KSR2 RGS19 MYL2 C11orf16 COX10 TIPE2 SNX7 GTF2IRD1 RPIA CLEC1A HMGN2 FEN1 TNNI1 SIGLEC9 FAM114A1 GPC3 CCDC71L SPON2 CDKN2C TNS1 ITGAX CASP9 PAG1 PTCRA PHLDB1 ERICH3 TMEM52 DENND6B IL4I1 MFN2 RAB2A KALRN SLC9A8 CEP128 FUOM HSPA4L COG5 MARK1 LPL TASL TMEM71 GPBAR1 KRTCAP3 EME1 ARHGEF17 KCNE3 TNFRSF13C FRZB KIFC1 STAT3 TP53I3 TMEM156 SLC38A5 LNX1 CERCAM SYNJ2BP CRACD FAM120B CNN3 NUCB2 SLC25A4 CYBC1 MESP1 SEC23B CCDC152 SP140 DSE MAP4K2 NEIL3 UBASH3A MAP7D2 NFKBIL1 DSP AOAH MCC PCSK6 CDH23 MB ZNF575 NIN NFKBID SLC7A7 AASDH PSTPIP2 PAX1 BPHL TSC22D4 DPPA4 FPR3 S100A12 KRT1 PKP1 C19orf38 TMPRSS6 HBP1 EYA1 NOD1 WRNIP1 IRF5 SERPINB5 SERPINF2 CUX1 PHLDA3 CLEC7A MS4A6A ATP2C1 KPNA2 SIGLEC6 DAG1 UTP14C SIT1 OASL NPFFR2 FUT7 PLXND1 PCP4 CARD6 NCOA2 TCEAL7 CEPT1 MCF2L JPT2 GIMAP7 PALMD S100Z PLEKHA6 ARHGAP4 DDR1 NCAPH MSH5 INA AFF3 TGFB1 WDR76 CKB SLC7A3 PLAGL1 MYL4 RAI14 TNF ARHGAP29 KLK12 RASSF5 CD200R1 NRTN NIBAN2 CERS1 ERLN ALOX5AP CLCN3 SOAT1 MARVELD3 ARHGAP11A PCED1B TMEM63B SH3PXD2A NAALADL1 LRRK2 ERP27 RPAP3 CD99 IL1R1 AFDN C5 ORC1 PKDCC CCL24 ABCA3 ZDHHC20 DYNLT3 IGFLR1 SMOC1 PKHD1L1 SCARA3 CPAP SCIMP NCAPG DNMT3B HRH2 MARVELD2 PAX5 NTNG1 FOXD4L3 TECPR2 MYH8 SMPDL3A CCND3 CNTN4 PCLO LCP1 TMEM102 PERP SCNN1A CDH2 CADM1 HYCC1 CDC6 DEPDC1B SYNPO2 ATG14 BNIP3 ZNF273 MAML2 NEDD4L CDADC1 RUFY3 LAMB3 FBXO32 BIRC5 FGGY CNTNAP2 CTH DLG2 NCF4 TSHR GZMA CKAP2L SULT1B1 CALU AIM2 APOE PPP2R5A PAX9 ARHGAP30 FERMT2 PPP1R16B NSF MYO6 CYB5R1 MYO1G UNC13D CPNE7 PSTPIP1 CCL4 CD58 SMURF2 NEB PRMT6 PTPRT TLR7 VCL CD80 ZMYND10 SLC9C2 NCKAP1L NFAM1 ADPGK MYOG ZFYVE21 COL8A2 ENDOV C11orf21 IRF4 HCLS1 PAQR3 DPYSL3 TJP1 DYNC1LI2 MYZAP KCNIP3 H1-5 P2RY6 TRPV2 ARMC7 GPAT2 ARRB1 ZBED6 MKI67 LYZ CEP126 TYW1B SIX2 ZNF556 RAB11FIP3 SEMA4D ITGAL TESPA1 KIF1A ANKRD49 CLEC12A CCDC157 TNNC1 ZAP70 ALDH3A2 PITX3 CHRM4 FAM177B UGCG ERCC6L EPHB1 CD83 TXLNB GAL3ST4 CIMAP3 TMCC2 POU4F3 CD226 PDCD1 MAP1B FZD3 ANXA8L1 SPINT2 RPS23 FGD3 TMEM132A POPDC1 GTF2E1 UCHL1 GRIN2D UPK3A GEN1 ORC6 FAM168B CD52 TMC8 MPP2 ADGRG6 ARHGEF12 MTURN ALG1 PIK3CG BANK1 TMA7B GRB7 FCMR FBXO43 KRT15 LAMA5 LACTB2 LRP3 CDH7 SEMA3A FOXN1 SEPTIN6 FCRL4 TENM4 EVC GPR18 NFIA NFKBIE AXL SLC37A2 TMTC4 ZNF750 CEP192 SBF2 VAV3 ENTPD1 GAS6 PRKCD C1QB ITK LIFR HSBP1 ARHGEF1 CD38 SIPA1 RAB33A ZNF730 TNFRSF12A CCRL2 ADGRL2 KIAA0040 NEUROD1 LIPC CTSZ SMIM24 AMOTL1 GPD1 IL9R USP40 MISO1 DCLK3 MBNL3 AP2B1 GPRC5C SNX22 ZNF331 PINK1 MORC4 SERINC2 KDM5B HSH2D KCP FXYD6 SEPTIN4 RAB15 SLC2A3 C5orf24 CCDC141 ASF1B LRRC14B CD19 IGLL5 SPC25 GTSF1 CNNM4 IGF2 PCYOX1 CBFA2T2 IL10RA DYNC1I2 GMPR PPM1H HLA-DOB PGF PLD3 NRCAM SIAH2 MRFAP1 KLK11 CALML3 MYO18B FAM107A CENPK DNAJB4 SLC5A6 CTTNBP2 PTPN13 ANKLE1 PIK3AP1 LILRA4 PTK2 GPR31 FLT3 LIMA1 PSD4 HSPB1 CRMP1 ZNF700 PDPK1 L3MBTL3 THEMIS2 DGKE SPA17 ZNF426 CSTA BTN2A2 TPBG TCHP MYL1 COX7A1 ALDH4A1 OSBPL7 SEMA3B CLEC4C CDK1 NCAPG2 TRIM58 PRRX1 KRT6A NDRG1 VAV1 COXFA4L3 NR2F2 DDX39A CAMK2B MTUS1 CRYZ CALD1 SLC43A1 ACO1 CD86 SLC66A3 CMTM4 PCMTD2 TAF1A SEZ6L CSRNP1 MYBL2 DYNLT1 CRYGS FNDC5 LONRF1 CD40 CLEC18B KRT18 MCOLN2 OCRL CAMK4 SAMD9L INF2 TTC7B ZNF516 ZSCAN31 KCNAB1 CTSB NME8 CFAP263 DUSP2 PIK3C2B ATP2A2 SLC5A3 SLC43A3 LBH DNASE1L3 PPFIA1 PRR5L CCNA2 TARS3 TNFSF8 NMT2 TACC3 DYNC2LI1 VSIG4 LRG1 ENAH KIF20B KCNK12 GPR84 ABLIM3 IGFBP5 CDCA3 LY9 CCDC15 PDE4A R3HDM2 ARIH1 ARSG PHKA1 DCK CYTH4 MBNL2 HPGDS ITGB7 TLR8 ADAM28 RHEX NEURL3 SH3BP4 ATOH8 PCTP SLC16A13 P2RY13 NUSAP1 CLDN4 GADD45A COL13A1 PRKCQ NCOA3 AP3B2 TENM2 AIP IRX2 GPT2 HAVCR2 MYOT LMBR1 G0S2 LONRF2 LRRC43 PTPRF TOM1L1 PRR29 LAIR1 ZNF182 PLD4 WDFY4 CASQ2 RAB42 GAPT TMEM176B ATP8B4 LILRB1 AFAP1L2 NKIRAS2 NPNT TIFA CDH1 TRPM8 CMKLR1 SLC17A7 GNS MCUB ARPIN RAB26 AKT1S1 PARD6G ANKRD6 WDR45B ESYT1 KLK1 TSC22D3 PPP1R1B ZNF142 TMPRSS3 PON2 ACACA PSEN2 DGKA RFPL4A MTCH1 AKNA CLEC2D SASH3 PRR36 METTL14 TNNC2 NLRP1 QDPR CXCL3 SGPL1 PAM RECK TAFAZZIN CYB561A3 DOCK1 LTA FCRLA LDLRAD4 KLRG1 CD300LF BID ANPEP SLAMF6 CTNNA1 LILRB4 PROX1 SPX TLCD4 PCBD1 GCGR RGS1 SOD3 PLAAT1 BRIP1 DMPK ANK2 DHRS9 JCHAIN C4B CTSV EBP FOXG1 CGREF1 RNF43 MYBPH COTL1 TNFRSF1B RELCH LZTS3 BRI3BP MYO3B C1orf162 METRN PCLAF XAF1 LGALSL NEK2 TFDP2 KRT31 CEACAM21 MYO10 MIMS2 RHBDF2 ERCC6 POLQ FATE1 DNAAF3 PPP1R16A MAP7D3 BAIAP3 CSF1R RIBC2 PLTP VPREB3 POLI PEX5L HMOX1 HK3 RACGAP1 ITGA7 RBP5 GPC1 KIF23 SORBS2 FBLIM1 PTPN22 NR4A3 MAPK8IP1 TMEM150C TMEM181 NNAT RCSD1 MACC1 PUS1 MXD3 TNFRSF13B GRAP ILRUN PLEKHG4 USP1 TIMMDC1 TNNT1 GOLGA8A LARP6 KRT81 SLAMF8 ARHGAP9 CXADR TOX2 GPR160 HBA2 EFCAB13 LAT2 DCAF16 CCDC7 SLC16A5 TRAT1 EYA4 ARNT2 PADI4 CACNA2D1 TREML2 CD44 MFAP3 GUSB ITPRIPL1 MYADM SLC2A6 LDLR CIP2A PI3 TBL1XR1 ARMH3 SLFN11 RASL11A CCL28 FABP6 GBGT1 SNTB1 EYA2 RASD1 ARHGAP15 H2AX CHGA CDC42EP5 BCL2L14 INPP1 KRT5 NR4A2 SH3BGRL2 RAC2 ASAP2 BTG1 AK1 TMEM245 DAPP1 FOXO3 SLC29A3 STAP1 ITGAV MEGF10 FCRL3 PRKCB TPX2 NFIC SAMD3 TGFBR2 CSH1 STX1A H4C3 CTNND1 MEIS1 IL2RG MYCL MME CEBPD TSEN34 ACTA1 LCK PACSIN3 MTMR1 ELMO1 PIP4K2B BMP7 SELL TENT5C MYO1D KCNK1 TNIP3 ITGB8 LRRC25 APOC1 SMPX HLA-DRB5 UBXN11 ITM2A TASOR2 CAV2 FNBP1L GALR2 GFM2 TPM1 C9orf40 ANKRD17 EDEM1 BHLHA15 CDKN2B RAD9A MSN ULK4 BLCAP CTNS CCL18 CNPY3 GBP5 BAIAP2 DST SHISAL2A NAGS PLEKHA5 EXD2 MPEG1 ZNF280D WDR37 GLIPR2 COBL KIF11 LEF1 IKZF1 TJP3 SCML4 SHF ATP8B3 FLVCR1 TRIM29 BST1 EFNB2 SPATS2L RNF113A PLIN5 ZNF703 ANTXR2 CIB2 NLRC4 S100A13 RCN1 CASKIN2 MNDA CLSTN2 LPCAT2 ULK2 MDFIC PIK3R6 JAK3 KCTD10 PEMT WDR11 SYN2 CTSS SFN MYH3 CRLF3 HHEX CD1E BARD1 MUC6 DPF3 ANK1 RGS2 SEMA6A CUEDC1 CDK5R1 PRDM8 KCNK17 MPDZ ZNF799 TMC4 CDC25C CALHM6 IGF2BP3 EGFR KIF21B RAB11FIP2 TSC22D1 PHEX TANC2 SMYD1 CCL4L2 IL12B FRMD3 MICA FGD2 FAXDC2 FCER1G GFOD1 SIGLEC12 CD8A SIGLEC14 FCGR2A NBEAL1 FMNL1 EVI2A CLIP3 USP45 CDK16 KLC4 MCM6 ZNF521 MAPRE3 CCDC163 CYP2E1 COL17A1 POLR3H TMEM98 FZD5 PLK4 ALDH1B1 IL12RB1 LAG3 FGD6 MAP6 GALM CSK PAPSS1 PLCG2 PKP3 TNFSF4 AMZ1 ASTN2 CNN2 GMIP PISD TADA2A SCOC CAP2 ZBTB5 MTF2 SNED1 SLC12A3 RNF150 PRODH GALNT11 SIRPG ATP2A3 MYO1F NXPH3 STAR FOLR2 DPY19L3 LZTS2 RAB3IP CHGB IL18 STK4 KIFBP STARD10 CYSLTR1 RFTN1 CDKN1C NCF2 IL10RB CLEC2B SAMD9 HLA-DMA CCDC50 CCDC3 MUC3A PRSS23 FBXL2 MEGF11 A2M TTK KLF6 MYCBP2 DBF4B SLC16A7 FAM131B KLF5 FCRL2 TRIM72 CCL22 MCM5 EMC10 SCARB2 NCR3 CDS1 UGT2B17 MTFR1L SORBS1 PEG10 LAMP3 ASPM KYNU DUSP4 STX11 TRIM36 SLC12A8 APOBEC2 CD180 ADGRE2 GLI3 HTRA3 TREML1 PHF19 BCAR1 TTLL7 C5orf58 CCL3 H1-0 C8orf58 PRRG4 PKMYT1 IL4R ETV3 P2RY8 CDC42BPB RAMP1 CLEC10A CXCL14 TMEM255A TEC ERCC2 ADGRE5 SLC12A9 ETNK1 CCNB1 CRTAM SPIRE1 NLRP3 CXCR3 PDE3B RGL2 LY75 FLI1 CLEC18A ZNF90 LIMCH1 CD1B CD84 TPM2 CCNA1 CFC1 PRSS8 PPP1R17 TXNL1 LRFN1 WWOX LANCL1 KBTBD11 SLC35D4 CSTB LGALS3BP HLA-DRA CTNND2 NAT1 B4GALNT1 RNF185 CXCL13 SEPTIN3 GPR65 GIPC3 RAD51AP1 ZNF804A SIAE ASPHD2 CRIP2 CCR4 GNG12 SYNE3 MID1 PPP1R27 FAM241A VMAC JAML KDM3B CTSH PPM1E CYP2U1 SIDT1 PIK3CD PLEK2 TRIM69 MXRA7 IL27RA ARC CHDH ITGB2 SMIM18 LILRB3 CD48 ENO3 MEIS2 CTSG RBMS3 RHOG KCNQ2 RAPGEF1 MUC15 CR1 HID1 KLHL40 TEAD4 RNF26 HSD11B2 CLDN3 TREM1 LDLRAD3 WDR86 NALCN TDRD10 RIMS2 CLEC4E MARCHF9 ENPP6 FBXO16 POU2F2 NPC1 ACTR10 PLXNB1 LRRFIP2 CRACDL SSH2 RFLNB FAM227B RAB25 ARHGDIB RSBN1L SKAP1 CETP CD207 LMO3 ARHGAP36 NELL1 NOL12 PLS3 LTBP1 NDRG4 WSB2 AZU1 PLBD1 KCNK3 WWTR1 HMGB2 YPEL2 ACAT2 RAD1 PXN DRC3 FFAR3 VNN2 CD3G LDB3 CLIC1 KLRF2 ZNF106 TNNT3 IKZF2 RNF217 PARP15 NETO2 SKAP2 PSMD9 CNTRL FNDC3B KRT8 KNL1 IFT70A MS4A7 PDPN ASGR1 SAA1 CR2 GNA15 PIM1 SUV39H1 NKG7 TUFT1 FBXO5 CBLC IFI27 GNL3L PTGR3 PTPN3 KRT17 NRXN1 SDC4 NR5A1 HOXB2 CSDC2 PRDM1 CD53 BMI1 PIM2 CD247 IKBKB GPR68 ALKBH8 CPA3 PLA2G4F DOCK2 GABARAPL1 LACC1 CD69 GPR141 AAK1 UBFD1 MCAM JUNB DTX1 CYTIP CCL19 CASZ1 CCDC69 FCAR MEFV CXorf38 CBR1 NCS1 PLCB2 KLHL27 GPR55 C11orf96 ELK3 TBATA CD3D YOD1 MAL2 TTC8 SOWAHD CD300LB MYL11 RAB31 PHACTR1 PLEKHB2 TK1 SNCG PIEZO1 ZNF813 KCNK10 IFI30 MACROH2A2 KIF2C SLC1A5 PRRG3 CCR5 BEX1 NT5C3B ANKDD1A PDLIM1 PTMS C14orf132 FOXP3 CSF2RA GLA TOX3 HUNK BCL2A1 OPRL1 KCNN4 TREM2 SIRPB2 VLDLR ITGA3 AJAP1 HS3ST1 IGFBP2 SYBU CD36 SIGLEC10 CSH2 PSMA2 SUSD3 PHYHIP HVCN1 ATF7IP2 ATP6V0A1 LOXL3 THY1 SPAG6 DMRT2 TMEM119 CREB3L2 ADPRH TEF GDI1 AP3M2 TCIRG1 S100A14 KANK3 LRRC8C NKD2 AASDHPPT IRAG2 ZFYVE28 TP63 LY86 VDR UNC79 KIF18B CASS4 ADAT2 ADGRG5 FHIP1A ZNF503 CERS4 ENG ST8SIA4 MCTP1 MANSC1 CEACAM1 BSPRY GPM6B MYMX CLU RBM24 QPCTL MZB1 SPART NFE2L2 TXK FNIP2 GIMAP2 SDS CTSC PGBD2 RIMS3 C4A CD6 BATF ENPP1 IL6 PKP2 LGMN TRIQK GPX2 WASL CDC45 CDC20 PLIN2 VEZF1 MAL MRC2 SLA GAS2 MAF PDGFB CCL13 IFITM3 RBM47 TNFAIP8 SHCBP1 APLP1 CDCA7 PSMB11 ZNF385C ANG TP53AIP1 CAVIN4 CD33 RPS6KL1 SEMA6B OCLN ELF4 RIOX2 PCP4L1 TMEM65 TLE2 CDCA5 CDC50B CX3CL1 LPAR5 TMEM121 GNAO1 CD3E TMIGD3 TLE1 ST18 GIMAP1 IRF6 CGAS GK5 C1orf198 NPW ROBO1 GNG8 PPFIA3 TRNP1 TRAF3IP3 CARD10 DEPTOR ZBED3 RFWD3 DAPL1 RBFOX2 FKBP7 TMEM132E DYSF ACY3 EFHC1 CDCA8 GFRA2 IFITM2 HES6 KCNN3 EBI3 RUNX2 ADORA2A TTC24 KCTD14 CD27 CELA3A NEMP2 DRC8 ENPP2 MAPK8IP2 NLRP7 CCL17 SIGLEC1 ADAMTS6 MERTK BFSP2 FCGR3B TYROBP RSPH1 ZNF77 CYBA ZNF57 DCLK1 CPE KISS1R IL24 LIMD2 AP1M2 TCF7 PLA2G7 ATAD2 KIF19 PITPNC1 GLIPR1 DOCK5 ARRDC5 ALOX15B PARVG LHFPL2 CD55 TPST2 GZMM TFEB MARCHF5 ZBED2 SLC17A9 MXI1 CD8B2 MORN1 SUSD2 IVL PRKCI ATP6V1A EZH2 PRTN3 NCR2 PTK7 DTL IDO2 GRK2 UBTD2 S1PR4 WDHD1 FOXM1 CDH3 GPSM3 TNFSF12 BLM MAPT SMC2 TAGAP CISD1 CARMIL2 PRXL2A TGFB3 MARS2 AKAP7 PPP1R15A CCNF GYPC GET1 GPR82 RASEF ATP2B2 NCALD TFE3 REXO2 C1QA HIGD1B FERMT3 RTN1 HAUS1 PAXIP1 ERBB3 IQCN ZKSCAN1 CCR1 FBLN1 TROAP PIF1 APOBEC3A DEF6 FGFR3 CACUL1 FCGR2B ZMYND11 CEACAM6 KAZN SH2D1A STXBP1 H2BC4 NHLRC2 MYO15A NXN B9D1 AURKB CRACR2A ABCA5 GINS4 PGD VSIR TUBB6 ZNF527 CCR8 SLC7A11 MAN1C1 EVA1C ERBB2 ACRBP H2AC20 TRIM5 UNC5A CYBB TACC2 TTC7A HSD17B12 PTGR1 SPC24 DSTN SAMD14 PASK CENPE LCA5 DENND2A MICALL2 CYB5R2 CD79B LBR RNASE1 DENND1C GADD45B GNAL TBC1D10C COXFA4L2 RGL1 UGT3A2 KRT2 DHFR SLC4A8 PARD3B PIAS2 MYH14 RIPK3 TMPRSS13 E2F2 GFRA1 ST6GALNAC4 PLA2G2D ANKRD24 DEPP1 SNX20 AP4M1 P2RY10 FCRL1 STMN2 PRDM15 LRP10 FCHSD1 PFN2 ALDH1A1 RASGRP4 CCDC110 CDC25A TFEC EPB41L3 ACTN2 PDE1A KCTD3 CHST13 HIPK3 ATP6V0D1 ARL15 NRIP3 GPR161 DES POLD1 ZNF624 RNASET2 TPPP3 LST1 CD7 AKIP1 CTDP1 SAMD12 SVIL SSX2IP ELOVL1 RASSF2 EPHB3 SLC6A8 SMARCA1 ZIC5 OSBPL1A TMEM154 PPP1R1C EAF2 ACTC1 CENPF TULP4 HIC1 MDN1 KLHL41 NHLH1 KCNH6 DLGAP5 CCR6 NAAA BLZF1 TCN2 GNG11 CD82 FRMD1 PAK3 SCARB1 MVK FCN1 SPN CXCR4 DUSP26 RABEP1 ARMC10 FXYD5 HOXA9 ILDR2 SPARC MAP2 SLC20A2 IFNAR2 ICAM2 ABI2 ICOSLG ZNF726 RTL8B CDCA2 CD163 GPR34 XPNPEP1 ACP5 PPT1 CNR2 MYL9 ACP3 NIBAN3
